Gene lists read by software from the paper's tables and supplementary files (Rummagene). Names were converted to human gene symbols, whatever the organism studied; row order is not kept.

Genes (8): APOE BZW2 HFM1 LRRC3B NCOA1 PIEZO2 RAB3B TREM2
Column: v319.xml-Table_2-Gene

Genes (8): APOE DMWD DOCK9 OR7C2 SLC43A3 SMAP2 TRAPPC8 TREM2
Column: v319.xml-Table_3-Gene

Genes (22): ANXA10 APOE AQP7 AVPR1A BZW2 CALCB CNTN5 DMWD DOCK9 HFM1 INSC LRRC3B NCOA1 NFX1 PIEZO2 PPM1H RAB3B SLC43A3 SMAP2 SPOCK3 TRAPPC8 TREM2
Column: v319.xml-Table_4-Gene

Paper: PMC10689571
